Source: Rummagene, which extracts columns of genes from supplementary tables. Genes are given as human symbols even where the study used another organism, and not in the table's order.

Genes (479): ABCA13, ABLIM2, ABTB3, ACKR3, ACSL3, ACSS1, ACTL7B, ACTR3B, ACTRT2, ADAM12, ADAR, ADARB2, ADCY3, ADCYAP1R1, ADGRA2, ADIG, AGAP1, AGPAT3, AJAP1, ALDH3B2, ALDOA, ALG10, ALG10B, ALK, ALX4, AMN, ANKMY1, ANKRD30BL, AP1M1, AP2A2, ARHGAP40, ARHGEF1, ARHGEF4, ARL4C, ARNT2, ARPC5L, ASAP2, ASB1, ASGR1, ASGR2, B4GALNT4, BCL2, BCL2L14, BEGAIN, BIN1, BOK, BPI, BRD9, BUB3, C10orf120, C12orf75, C14orf180, C3, C7orf33, CACHD1, CACNA1I, CACNB2, CACNG1, CALML5, CALN1, CALY, CAMTA1, CARD11, CASQ1, CASZ1, CCDC200, CCL17, CCT8L2, CD300A, CD300H, CDC27, CDCP2, CDH4, CDHR1, CDRT4, CEACAM20, CEBPD, CELF5, CERS4, CFAP20, CHD5, CHSY1, CKS2, CLDN23, CLMN, CMKLR1, CNTNAP5, COBL, COL22A1, COPS8, CRB2, CRMP1, CRYL1, CSF2RB, CSMD1, CSNK2A3, CST1, CST4, CTNND2, CTSL, CTTN, CWH43, CYP11B2, CYP4F12, CYP4F2, CYRIA, DAAM2, DAB2IP, DCLK1, DCTD, DEFB115, DGKG, DIRAS2, DLGAP4, DMRT1, DNAJA2, DNAJB6, DNAJC18, DNAJC3, DOCK1, DOCK10, DPF1, DSCAM, DSCAML1, DUSP1, DYSF, EDN3, EFHD1, EHBP1, ELAVL3, ELOVL6, EMB, EPHA3, ERG, ESPNL, EVI5L, F11, FAM13C, FAM149A, FAM167A, FAM184A, FAM53A, FCER2, FCMR, FCN1, FGD3, FGF3, FIBCD1, FOXC1, FOXL1, FSCN2, FZD2, FZD8, FZD9, GALNT16, GALNT18, GALR1, GAPVD1, GATA3, GCNT1, GCNT2, GET4, GFRA2, GLDC, GLRX3, GNA12, GOLM1, GPA33, GPC1, GPR15LG, GPR35, GPRIN2, GRB10, GREM2, GRIK3, GRIN2A, GRK7, GRM4, GRM8, GSE1, H1-10, HCN1, HDGFL2, HFM1, HNF1A, HS6ST1, HSH2D, ICA1, ICE1, IFITM10, IGFBP3, IL15RA, IL22RA2, IL31RA, INF2, INPP5A, IPO5, IQGAP2, IRX1, IRX5, ITGB1BP1, JAKMIP1, KCNAB2, KCNB1, KCNH2, KCNIP3, KCNIP4, KCNJ18, KCNJ6, KCNK9, KCNMA1, KCNQ3, KCNU1, KDM4B, KIF21B, KIF23, KISS1, KL, KLF6, KLHL29, KLHL38, KNDC1, KRR1, KSR2, LAMC3, LDLRAD4, LGR6, LMTK3, LOC102724652, LOC124900286, LOXHD1, LRCH4, LRFN2, LRRC27, LSM3, LY6D, MACF1, MAEA, MAG, MAGEL2, MAMDC2, MB, MBP, MBTPS1, MCFD2, MCM5, MIER2, MN1, MOB2, MPC1, MRM1, MROH5, MRTFB, MTIF3, MUC3A, MUC5AC, MUC6, MVK, MXRA8, MYO1D, MYO7A, N4BP1, NAA11, NCK2, NCKAP5, NDUFV2, NEU2, NFIX, NID1, NINL, NKX1-1, NLRC3, NOC4L, NOD2, NOS1, NPY4R, NSUN6, NTN5, OCA2, OGDHL, OLFML3, OPTC, OR11H12, OR4C46, OSBPL2, OTUB1, PARVG, PAX5, PCBP3, PCP4, PDCD1, PDE3A, PDE9A, PDGFA, PENK, PEPD, PFKP, PHACTR3, PHYKPL, PIAS4, PIEZO2, PIM1, PLEKHA2, PLXNA2, PLXNA4, PMEPA1, PNMA6E, PODXL, POTEA, PPIF, PPP1R14C, PPP2R2C, PPP6R2, PRCD, PRDM1, PRDM8, PRLH, PRR23E, PSPC1, PTCH1, PTGER2, PTH1R, PWWP2B, PXDC1, PXDN, PXDNL, R3HCC1L, RAB28, RAB37, RAMP1, RAN, RAP2A, RASA3, RBFOX1, RBFOX3, REPIN1, RFC3, RGS3, RHOU, RILPL1, RIMBP2, RIOX2, ROCK1, ROR2, RPS6KA2, RPTOR, RREB1, RSF1, RTP5, RUFY4, RYBP, SALL3, SDC1, SEC14L3, SECISBP2, SENP5, SEPTIN9, SERPINA2, SFSWAP, SH2D4B, SH3BGR, SH3PXD2A, SHISA6, SHISAL1, SIN3B, SLC13A4, SLC15A4, SLC17A9, SLC18A2, SLC22A7, SLC2A10, SLC35F3, SLC7A10, SLC8B1, SMOC2, SNPH, SNTG1, SNX16, SNX32, SOX1, SOX9, SPAAR, SPIN4, SPMIP1, SPRY3, SPSB1, SRL, SSTR5, ST18, STAP2, STK10, STK25, SULF1, SVIL, SYK, SYT2, TACC1, TAFA5, TARS1, TAS2R40, TBC1D16, TBC1D2, TBL1X, TBX3, TBXA2R, TCERG1L, TCTN2, TEX51, TFAP2C, TFCP2L1, TFDP1, TG, THBS2, TIPE1, TLR10, TMEM119, TMEM130, TMEM132D, TMEM170B, TMEM255B, TMEM38B, TMPRSS9, TNFRSF19, TNFSF8, TNFSF9, TPM4, TPTE, TRABD2A, TRAF3IP3, TRAPPC10, TRIM32, TRIM48, TRIM49B, TRPM5, TRPV4, TRPV6, TSHZ3, TTLL2, TUBGCP3, TWIST2, TXNRD2, UBASH3A, UBE2K, UBE2QL1, UCN3, UFL1, UGT3A2, UNC45B, UPK3A, UROC1, USP43, UVSSA, VANGL1, VEGFA, VIPR2, VWC2, WDR4, WNK2, WNT7B, XBP1, XRCC5, ZAR1L, ZDHHC11, ZDHHC7, ZFP36L2, ZIC3, ZMAT4, ZNF436, ZNF469, ZNF536, ZNF557, ZNF605, ZNF691, ZNF704, ZNF707, ZNF716, ZNF92, ZP4, ZXDA
Column: 41467_2019_9970_MOESM10_ESM.xls-intersect_CFMS_d0_d3_bed_annota-Nearest_Ensembl
Caption: common peaks (representing 23.9% and 21.2% of monocyte and macrophage peaks, respectively, Supplementary Data **7**)  Supplementary Data 7

Genes (477): ABCA13, ABLIM2, ABTB3, ACKR3, ACSL3, ACSS1, ACTL7B, ACTR3B, ACTRT2, ADAM12, ADAR, ADARB2, ADCY3, ADCYAP1R1, ADGRA2, ADIG, AGAP1, AGPAT3, AJAP1, ALDH3B2, ALDOA, ALG10, ALG10B, ALK, ALX4, AMN, ANKMY1, ANKRD30BL, AP1M1, AP2A2, ARHGAP40, ARHGEF4, ARL4C, ARNT2, ARPC5L, ASAP2, ASB1, ASGR1, ASGR2, B4GALNT4, BAGE, BCL2, BCL2L14, BEGAIN, BIN1, BOK, BPI, BRD9, BUB3, C10orf120, C12orf75, C14orf180, C16orf82, C3, C7orf33, CACHD1, CACNA1I, CACNB2, CACNG1, CALML5, CALN1, CALY, CAMTA1, CARD11, CASQ1, CASZ1, CCDC200, CCL17, CCT8L2, CD300A, CD300H, CDC27, CDCP2, CDH4, CDHR1, CDRT4, CEACAM20, CEBPD, CELF5, CERS4, CFAP20, CHD5, CHSY1, CKS2, CLDN23, CLMN, CMKLR1, CNTNAP5, COBL, COL22A1, COPS8, CRB2, CRMP1, CRYL1, CSF2RB, CSMD1, CSNK2A3, CST1, CST4, CTNND2, CTSL, CTTN, CWH43, CYP11B2, CYP4F12, CYP4F2, CYRIA, DAAM2, DAB2IP, DCLK1, DCTD, DEFB115, DGKG, DIRAS2, DLGAP4, DMRT1, DNAJA2, DNAJB6, DNAJC18, DNAJC3, DOCK1, DOCK10, DPF1, DSCAM, DSCAML1, DUSP1, DYSF, EDN3, EFHD1, EHBP1, ELAVL3, ELOVL6, EMB, EPHA3, ERG, ESPNL, EVI5L, F11, FAM13C, FAM149A, FAM167A, FAM184A, FAM53A, FCER2, FCMR, FCN1, FGD3, FGF3, FIBCD1, FOXC1, FOXL1, FSCN2, FZD2, FZD8, FZD9, GALNT16, GALNT18, GALR1, GAPVD1, GATA3, GCNT1, GCNT2, GET4, GFRA2, GLDC, GLRX3, GNA12, GOLM1, GPA33, GPC1, GPR15LG, GPR35, GPRIN2, GRB10, GREM2, GRIK3, GRIN2A, GRK7, GRM4, GRM8, GSE1, H1-10, HCN1, HDGFL2, HFM1, HNF1A, HS6ST1, HSH2D, ICA1, ICE1, IFITM10, IGFBP3, IL15RA, IL22RA2, IL31RA, INF2, INPP5A, IPO5, IQGAP2, IRX1, IRX5, ITGB1BP1, JAKMIP1, KCNAB2, KCNB1, KCNH2, KCNIP3, KCNIP4, KCNJ18, KCNJ6, KCNK9, KCNMA1, KCNQ3, KCNU1, KDM4B, KIF21B, KIF23, KISS1, KL, KLF6, KLHL29, KLHL38, KNDC1, KRR1, KSR2, LAMC3, LDLRAD4, LGR6, LMTK3, LOC102724652, LOXHD1, LRCH4, LRFN2, LRRC27, LSM3, LY6D, MACF1, MAEA, MAG, MAGEL2, MAMDC2, MB, MBP, MBTPS1, MCFD2, MCM5, MIER2, MN1, MOB2, MPC1, MRM1, MROH5, MRTFB, MTIF3, MUC3A, MUC5AC, MUC6, MVK, MXRA8, MYO1D, MYO7A, N4BP1, NAA11, NCK2, NCKAP5, NDUFV2, NEU2, NFIX, NID1, NINL, NKX1-1, NLRC3, NOC4L, NOD2, NOS1, NPY4R, NSUN6, NTN5, OCA2, OGDHL, OLFML3, OPTC, OR11H12, OR4C46, OSBPL2, OTUB1, PARVG, PAX5, PCBP3, PCP4, PDCD1, PDE3A, PDE9A, PDGFA, PENK, PEPD, PFKP, PHACTR3, PHYKPL, PIAS4, PIEZO2, PIM1, PLEKHA2, PLXNA2, PLXNA4, PMEPA1, PNMA6E, PODXL, POTEA, PPIF, PPP1R14C, PPP2R2C, PPP6R2, PRCD, PRDM1, PRDM8, PRLH, PRR23E, PSPC1, PTCH1, PTGER2, PTH1R, PWWP2B, PXDC1, PXDN, PXDNL, R3HCC1L, RAB28, RAB37, RAMP1, RAN, RAP2A, RASA3, RBFOX1, RBFOX3, REPIN1, RFC3, RGS3, RHOU, RILPL1, RIMBP2, RIOX2, ROCK1, ROR2, RPS6KA2, RPTOR, RREB1, RSF1, RTP5, RUFY4, RYBP, S1PR3, SALL3, SDC1, SEC14L3, SECISBP2, SENP5, SERPINA2, SFSWAP, SH2D4B, SH3BGR, SH3PXD2A, SHISA6, SHISAL1, SIN3B, SLC13A4, SLC15A4, SLC17A9, SLC18A2, SLC22A7, SLC2A10, SLC35F3, SLC7A10, SLC8B1, SMOC2, SNPH, SNTG1, SNX16, SNX32, SOX1, SOX9, SPAAR, SPIN4, SPRY3, SPSB1, SRL, SSTR5, ST18, STAP2, STK10, STK25, SULF1, SVIL, SYK, SYT2, TACC1, TAFA5, TARS1, TAS2R40, TBC1D16, TBC1D2, TBL1X, TBX3, TBXA2R, TCERG1L, TCTN2, TEX51, TFAP2C, TFCP2L1, TFDP1, TG, THBS2, TIPE1, TLR10, TMEM119, TMEM130, TMEM132D, TMEM170B, TMEM255B, TMEM38B, TMPRSS9, TNFRSF19, TNFSF8, TNFSF9, TPM4, TPTE, TRABD2A, TRAF3IP3, TRAPPC10, TRIM32, TRIM48, TRIM49B, TRPM5, TRPV4, TRPV6, TSHZ3, TTLL2, TUBGCP3, TWIST2, TXNRD2, UBASH3A, UBE2K, UBE2QL1, UCN3, UFL1, UGT3A2, UNC45B, UPK3A, UROC1, USP43, VANGL1, VEGFA, VIPR2, VWC2, WDR4, WNK2, WNT7B, XBP1, XRCC5, ZAR1L, ZDHHC11, ZDHHC7, ZFHX3, ZFP36L2, ZIC3, ZMAT4, ZNF436, ZNF469, ZNF536, ZNF557, ZNF605, ZNF691, ZNF704, ZNF716, ZNF92, ZP4, ZXDA
Column: 41467_2019_9970_MOESM10_ESM.xls-intersect_CFMS_d0_d3_bed_annota-Gene_Name
Caption: common peaks (representing 23.9% and 21.2% of monocyte and macrophage peaks, respectively, Supplementary Data **7**)  Supplementary Data 7

Genes (909): ABCA13, ABCC1, ABCC2, ABCC6, ABCC8, ABCG1, ABHD16B, ABLIM2, ABO, ACAP2, ACKR3, ACP3, ACSF3, ACSL3, ACSS1, ACTL6B, ACTL7B, ACTL8, ACTL9, ACTN1, ACTR3B, ACTRT2, ADAM12, ADAMTS12, ADAMTS14, ADAR, ADARB1, ADCY1, ADCY3, ADCY8, ADCYAP1R1, ADGRA2, ADGRB1, ADGRL1, ADIG, ADRA2C, AFF3, AGAP1, AGPAT3, AGTPBP1, AJAP1, ALDH1A3, ALDH3B2, ALG10, ALG10B, ALK, AMN, ANAPC7, ANKMY1, ANKRD30BL, ANO1, ANO2, ANXA6, AP3D1, ARHGAP40, ARHGAP8, ARHGEF1, ARHGEF16, ARHGEF37, ARHGEF4, ARK2C, ARL4A, ARL4C, ARMC2, ARNT2, ARSA, ASAP1, ASAP2, ASB1, ASB6, ASCC1, ASF1A, ASGR1, ASGR2, ASPHD2, ASS1, ATF7IP2, ATP12A, ATP2A2, AXL, B4GALNT4, BATF3, BCAT2, BCL2, BCO1, BIN1, BLOC1S6, BMERB1, BPI, BPIFB6, BSND, BST1, BUB3, C10orf120, C14orf180, C17orf67, C1QB, C1QTNF1, C2CD2, C3, C3orf22, C7orf33, CABP4, CACHD1, CACNA1A, CACNA1I, CACNA2D3, CACNB2, CACNG1, CACNG2, CALB2, CALN1, CALY, CAMK2A, CAMSAP1, CAMTA1, CAPN11, CARD11, CASP7, CASP8, CASQ1, CASZ1, CBFA2T3, CCDC138, CCDC182, CCDC200, CCL17, CCN4, CCNA2, CCND3, CCT8L2, CD300A, CD300H, CD5, CD6, CD82, CDC16, CDH13, CDH22, CDH4, CDH5, CDHR1, CDKAL1, CDKL1, CDRT4, CEACAM20, CEBPD, CELF5, CEP170B, CEP19, CEP192, CERS4, CFAP184, CFAP20, CFAP46, CFAP77, CHD5, CHRFAM7A, CHSY1, CIB2, CKS2, CLDN14, CLDN18, CLDN23, CLMN, CLN3, CLXN, CMKLR1, CNDP1, CNGB1, CNOT8, CNPY1, CNTNAP5, COBL, COL15A1, COL22A1, COL23A1, COL27A1, COL6A2, COL8A2, COL9A2, COMP, COPS8, COQ8A, CORO1C, CPAMD8, CPN2, CPNE2, CPXM2, CPZ, CRB2, CRYAA, CRYL1, CSF2RB, CSF3R, CSMD1, CSNK2A3, CST1, CST11, CST3, CST8, CTIF, CTNND2, CTSL, CTTN, CUL3, CWH43, CYRIA, DAB1, DAB2IP, DAGLA, DCLK1, DCTD, DDAH1, DDTL, DDX5, DEFB1, DEFB115, DENND2B, DFFB, DGKG, DICER1, DIRAS2, DLEC1, DLGAP1, DLGAP4, DMRT1, DMRTB1, DNAJA2, DNAJB6, DNAJC18, DNAJC3, DOCK1, DOCK10, DPEP1, DPH2, DPH7, DRAXIN, DRD1, DROSHA, DSCAM, DSCAML1, DYSF, ECE1, EDAR, EDN2, EDN3, EEF1A2, EEIG2, EFHD1, EHBP1, EHD2, EIF3D, ELAVL3, ELF2, ELFN1, ELK3, ELN, ELOVL6, EMB, EPC2, EPHA3, ERG, ESPNL, ETV4, ETV5, EVC2, EVI5L, EXOC3L4, F11, FADD, FAM13C, FAM149A, FAM167A, FAM184A, FAM204A, FAM222A, FAM240C, FAM3B, FAM53A, FAM78A, FASN, FAT2, FBN3, FBRSL1, FBXL14, FBXO7, FCER2, FCMR, FCN1, FGD3, FGF3, FIBCD1, FLT1, FNDC3A, FOXC1, FOXI2, FOXL1, FRMD4A, FSCN2, FSTL4, FZD10, FZD2, FZD8, GABBR2, GABRA5, GALNT16, GALNT18, GALNTL5, GAPVD1, GAS1, GAS6, GATA5, GBX2, GCNT2, GDF6, GFRA2, GGTLC1, GGTLC2, GLDC, GLRX3, GNAQ, GNLY, GNPTAB, GOLM1, GOT2, GPA33, GPAM, GPAT2, GPR15LG, GPRIN1, GPRIN2, GRAMD4, GRB10, GREM2, GRIK3, GRIN2A, GRK7, GRM4, GRM8, GSC, GSE1, GSG1L, GSTT2B, GTF2I, GYPC, H1-10, HAPLN3, HCN1, HDGFL2, HECTD1, HFM1, HGSNAT, HHAT, HINT1, HIVEP3, HNF1A, HRH1, HRH4, HS6ST1, HSH2D, HSPA9, HTRA3, ICA1, ICE1, ID1, IFITM10, IGFBP3, IGLL1, IL12RB1, IL12RB2, IL22RA2, IL27, IL31RA, INF2, INPP5A, INSIG1, INSM1, IPCEF1, IPO5, IQGAP2, IQSEC1, IRF4, IRX1, IRX5, ISCU, ISYNA1, ITGB1BP1, ITGB2, JADE2, JAG1, JAKMIP1, JPH2, KANK4, KAT14, KATNB1, KAZN, KCNA3, KCNAB2, KCNB1, KCNC1, KCNF1, KCNH2, KCNIP1, KCNIP3, KCNJ12, KCNJ18, KCNJ6, KCNK9, KCNMA1, KCNQ3, KCNT1, KIAA0040, KIF14, KIF1B, KIF23, KIF6, KISS1, KLHL29, KLHL36, KLHL38, KMT2C, KNDC1, KPNA6, KRT77, KSR2, LAPTM4B, LARP1B, LARS2, LBHD2, LCK, LCN12, LDLRAD3, LDLRAP1, LEPROTL1, LGMN, LGR6, LIG4, LOC102724652, LOC124900286, LOXHD1, LRFN2, LRRC18, LRRC27, LSM3, LY6D, MACROD1, MAFB, MAG, MAGEL2, MAMDC2, MANF, MAP2K3, MAP3K4, MAP3K8, MASP2, MB, MBP, MCF2L, MCFD2, MCM5, MEGF6, MESP1, METTL9, MFGE8, MICALL2, MINAR1, MINDY4, MLLT1, MLPH, MMP24, MMP8, MN1, MPC1, MPHOSPH6, MPP2, MPZ, MRM1, MROH5, MRPL15, MRPL23, MRTFB, MSRA, MTIF3, MTSS1, MUC20, MUC3A, MUC5AC, MUC5B, MUC6, MVK, MXRA8, MYBPC3, MYEOV, MYH9, MYO18B, MYO7A, MYT1L, N4BP1, NAA11, NATD1, NBPF15, NCALD, NCAN, NCAPG2, NCK2, NCKAP5, NCR1, NDE1, NDRG1, NDUFV2, NEDD9, NELFCD, NEXN, NFIX, NGEF, NIBAN1, NID1, NINL, NIPSNAP3B, NKX1-1, NLRC3, NMNAT1, NMRK2, NOC4L, NOD2, NOL4L, NOS1, NOS3, NPS, NPTX1, NPY4R, NRARP, NRP1, NSG2, NSMCE3, NSUN6, NUB1, NWD1, NXNL2, OAZ2, OGDHL, OLFM1, OLFML3, ONECUT3, OPCML, OPN4, OPTC, OR11H12, OR4C46, OSBPL2, PALD1, PALLD, PARVG, PCBP3, PCIF1, PCNT, PCP4, PDCD1, PDE10A, PDE2A, PDE9A, PDGFA, PDXDC1, PEPD, PFKFB3, PFKP, PHACTR3, PHLDB1, PHYKPL, PIAS4, PIEZO2, PIM1, PIRT, PIWIL1, PKN2, PKP1, PLAUR, PLEKHA2, PLG, PLLP, PLXNA2, PLXNA4, PMEPA1, PNPLA1, PODXL, POTEA, PPARGC1A, PPIF, PPP1R14A, PPP2R2C, PPP5C, PPP6R2, PRAP1, PRCD, PRDM1, PRDM8, PRDX1, PRICKLE2, PRIMA1, PRKAG2, PRLH, PRLHR, PRR23E, PSAP, PSAT1, PSD2, PSIP1, PSMB1, PSMC2, PSPC1, PTCH1, PTGIS, PTPN1, PTPN20, PTPRS, PUM2, PWWP2B, PXDC1, PXDN, RAB11FIP2, RAB1A, RAB28, RAB37, RABGEF1, RALB, RALGAPB, RALGDS, RAMP1, RANBP6, RAP2A, RASA3, RASGEF1B, RASGRF1, RAX2, RBFOX1, RCOR1, REELD1, REPIN1, RFK, RFPL3, RFX2, RGCC, RGMA, RGS3, RGS7, RGS9, RHOU, RHPN1, RILPL1, RIMBP2, RIOX2, RNF212B, RNF213, RNF216, RNF4, RNFT2, ROCK1, ROR2, RPH3A, RPL38, RPS6KA2, RPTOR, RTP5, RUFY4, RUMY4, RUNX2, RXRA, RYBP, SALL1, SALL3, SBK3, SCGB3A1, SCML4, SCRG1, SDC1, SDK1, SDR9C7, SDS, SEC11A, SECISBP2, SELENON, SEMA4D, SENP5, SEPTIN9, SERPINA12, SERPINA5, SEZ6L, SFMBT2, SFSWAP, SH2B3, SH2D4B, SH3BGR, SH3BP4, SH3PXD2A, SH3TC1, SHISA6, SHISA7, SHISAL1, SHISAL2A, SIN3A, SIPA1L1, SIRT4, SIRT5, SLC13A4, SLC13A5, SLC15A4, SLC16A5, SLC17A9, SLC22A12, SLC22A7, SLC28A3, SLC2A10, SLC2A5, SLC35F3, SLC35H1, SLC45A1, SLC46A2, SLC4A3, SLC4A5, SLC6A3, SLC7A10, SLC9A1, SLC9A3, SLURP1, SMIM17, SMIM24, SMOC2, SNN, SNORC, SNRNP40, SNTG1, SNX16, SORBS2, SOWAHC, SOX1, SOX9, SPAAR, SPAG9, SPATA3, SPATC1, SPI1, SPIN4, SPMIP1, SPPL2B, SPRING1, SPRY3, SRC, SRL, SSTR5, SSX2IP, ST18, STAG1, STAP2, STK10, STK25, STX3, SULF1, SULF2, SULT2B1, SUZ12, SVIL, SYK, SYNJ2, SYNPO, SYT2, SYT6, SYT8, TAC4, TACC1, TAFA1, TAFA5, TAOK1, TARS1, TAS1R2, TAS2R40, TBC1D16, TBC1D2, TBC1D3E, TBCEL, TBL2, TBX3, TCERG1L, TCF20, TCP10L, TCP11, TCTN1, TCTN2, TECRL, TECTA, TENT4B, TENT5C, TEX29, TEX51, TFCP2L1, TFF3, TG, THBS2, TIAM1, TIFAB, TIMM22, TINCR, TIPE1, TLR10, TMC6, TMEM119, TMEM130, TMEM132B, TMEM132D, TMEM170B, TMEM177, TMEM179, TMEM242, TMEM255B, TMEM270, TMEM41A, TMEM72, TMEM74B, TMOD3, TMPRSS6, TMPRSS9, TMSB10, TNFRSF19, TNFSF9, TP53I11, TPCN2, TPM4, TPO, TPTE, TRABD2A, TRAF3IP3, TRAPPC10, TRIM2, TRIM32, TRIM33, TRIM48, TRIM49B, TRIML1, TRMU, TRPM2, TRPM5, TRPV4, TRPV6, TSEN15, TSHZ3, TTLL1, TTLL2, TUBGCP3, TWIST2, TXNDC2, TXNL1, TXNRD2, UBALD2, UBASH3A, UBE2K, UBE2QL1, UBE2V2, UBIAD1, UCN3, UNC13A, UNC5A, UPK3A, URI1, USP35, USP42, USP43, UTP4, UTS2, VAC14, VEGFA, VIPR2, VKORC1L1, VPS35L, VWC2, WASF2, WDFY4, WDR45B, WDR5, WFDC1, WNK2, WNT7B, WSCD2, XBP1, XPNPEP1, XRCC5, ZAR1L, ZBTB40, ZC3H6, ZDHHC11, ZFR, ZGPAT, ZIC3, ZMAT4, ZNF12, ZNF250, ZNF32, ZNF385B, ZNF423, ZNF436, ZNF469, ZNF536, ZNF557, ZNF579, ZNF596, ZNF716, ZNF92, ZNRF4, ZP4, ZXDA
Column: 41467_2019_9970_MOESM11_ESM.xls-intersect_CFMS_H3K4me1_d0_annot-Nearest_Ensembl
Caption: associated with H3K4me1 in monocytes and H3K4me3 in macrophages (Fig. 7a and Supplementary Data **8**)  Supplementary Data 8

Genes (914): ABCA13, ABCC1, ABCC2, ABCC6, ABCC8, ABCG1, ABHD16B, ABLIM2, ABO, ACAP2, ACKR3, ACP3, ACSF3, ACSL3, ACSS1, ACTL6B, ACTL7B, ACTL8, ACTL9, ACTN1, ACTR3B, ACTRT2, ADAM12, ADAMTS12, ADAMTS14, ADAR, ADARB1, ADCY1, ADCY3, ADCY8, ADCYAP1R1, ADGRA2, ADGRB1, ADGRL1, ADIG, ADRA2C, AFF3, AGAP1, AGPAT3, AGTPBP1, AJAP1, ALDH1A3, ALDH3B2, ALG10, ALG10B, ALK, AMN, ANAPC7, ANKMY1, ANKRD30BL, ANO1, ANO2, ANXA6, AP3D1, ARHGAP40, ARHGAP8, ARHGEF16, ARHGEF37, ARHGEF4, ARK2C, ARL4A, ARL4C, ARMC2, ARNT2, ARSA, ASAP1, ASAP2, ASB1, ASB6, ASCC1, ASF1A, ASGR1, ASGR2, ASPHD2, ASS1, ATF7IP2, ATP12A, ATP2A2, AXL, B4GALNT4, BAGE, BAGE3, BATF3, BCAT2, BCL2, BCO1, BIN1, BLOC1S6, BMERB1, BPI, BPIFB6, BSND, BST1, BUB3, C10orf120, C14orf180, C16orf82, C17orf67, C1QB, C1QTNF1, C2CD2, C3, C3orf22, C7orf33, CABP4, CACHD1, CACNA1A, CACNA1I, CACNA2D3, CACNB2, CACNG1, CACNG2, CALB2, CALN1, CALY, CAMK2A, CAMSAP1, CAMTA1, CAPN11, CARD11, CASP7, CASP8, CASQ1, CASZ1, CBFA2T3, CCDC138, CCDC182, CCDC200, CCL17, CCN4, CCNA2, CCND3, CCT8L2, CD300A, CD300H, CD5, CD6, CD82, CDC16, CDH13, CDH22, CDH4, CDH5, CDHR1, CDKAL1, CDKL1, CDRT4, CEACAM20, CEBPD, CELF5, CEP170B, CEP19, CEP192, CERS4, CFAP184, CFAP20, CFAP46, CFAP77, CHD5, CHRFAM7A, CHSY1, CIB2, CKS2, CLDN14, CLDN18, CLDN23, CLMN, CLN3, CLXN, CMKLR1, CNDP1, CNGB1, CNOT8, CNPY1, CNTNAP5, COBL, COL15A1, COL22A1, COL23A1, COL27A1, COL6A2, COL8A2, COL9A2, COMP, COPS8, COQ8A, CORO1C, CPAMD8, CPN2, CPNE2, CPXM2, CPZ, CRB2, CRYAA, CRYL1, CSF2RB, CSF3R, CSMD1, CSNK2A3, CST1, CST11, CST3, CST8, CTIF, CTNND2, CTSL, CTTN, CUL3, CWH43, CYRIA, DAB1, DAB2IP, DAGLA, DCLK1, DCTD, DDAH1, DDTL, DDX5, DEFB1, DEFB115, DENND2B, DFFB, DGKG, DICER1, DIRAS2, DLEC1, DLGAP1, DLGAP4, DMRT1, DMRTB1, DNAJA2, DNAJB6, DNAJC18, DNAJC3, DOCK1, DOCK10, DPEP1, DPH2, DPH7, DRAXIN, DRD1, DROSHA, DSCAM, DSCAML1, DYSF, ECE1, EDAR, EDN2, EDN3, EEF1A2, EEIG2, EFHD1, EHBP1, EHD2, EIF3D, ELAVL3, ELF2, ELFN1, ELK3, ELN, ELOVL6, EMB, EPC2, EPHA3, ERG, ESPNL, ETV4, ETV5, EVC2, EVI5L, EXOC3L4, F11, FADD, FAM13C, FAM149A, FAM167A, FAM184A, FAM204A, FAM222A, FAM3B, FAM53A, FAM78A, FASN, FAT2, FBN3, FBRSL1, FBXL14, FBXO7, FCER2, FCMR, FCN1, FGD3, FGF3, FIBCD1, FLT1, FNDC3A, FOXC1, FOXI2, FOXL1, FRMD4A, FSCN2, FSTL4, FZD10, FZD2, FZD8, GABBR2, GABRA5, GALNT16, GALNT18, GALNTL5, GAPVD1, GAS1, GAS6, GATA5, GBX2, GCNT2, GDF6, GFRA2, GGTLC1, GGTLC2, GLDC, GLRX3, GNAQ, GNLY, GNPTAB, GOLM1, GOT2, GPA33, GPAM, GPAT2, GPR15LG, GPRIN1, GPRIN2, GRAMD4, GRB10, GREM2, GRIFIN, GRIK3, GRIN2A, GRK7, GRM4, GRM8, GSC, GSE1, GSG1L, GSTT2B, GTF2I, GYPC, H1-10, HAPLN3, HCN1, HDGFL2, HECTD1, HFM1, HGSNAT, HHAT, HINT1, HIVEP3, HNF1A, HRH1, HRH4, HS6ST1, HSH2D, HSPA9, HTRA3, ICA1, ICE1, ID1, IFITM10, IGFBP3, IGLL1, IGSF9B, IL12RB1, IL12RB2, IL22RA2, IL27, IL31RA, INF2, INPP5A, INSIG1, INSM1, IPCEF1, IPO5, IQGAP2, IQSEC1, IRF4, IRX1, IRX5, ISCU, ISYNA1, ITGB1BP1, ITGB2, JADE2, JAG1, JAKMIP1, JPH2, KANK4, KAT14, KATNB1, KAZN, KCNA3, KCNAB2, KCNB1, KCNC1, KCNF1, KCNH2, KCNIP1, KCNIP3, KCNJ12, KCNJ18, KCNJ6, KCNK9, KCNMA1, KCNQ3, KCNT1, KIAA0040, KIF14, KIF1B, KIF23, KIF6, KISS1, KLHL29, KLHL36, KLHL38, KMT2C, KNDC1, KPNA6, KRT77, KSR2, LAPTM4B, LARP1B, LARS2, LBHD2, LCK, LCN12, LDLRAD3, LDLRAP1, LEPROTL1, LGMN, LGR6, LIG4, LOC102724652, LOC728392, LOXHD1, LRFN2, LRRC18, LRRC27, LSM3, LY6D, MACROD1, MAFB, MAG, MAGEL2, MAMDC2, MANF, MAP2K3, MAP3K4, MAP3K8, MASP2, MB, MBP, MCF2L, MCFD2, MCM5, MEGF6, MESP1, METTL9, MFGE8, MICALL2, MINAR1, MINDY4, MLLT1, MLPH, MMP24, MMP8, MN1, MPC1, MPHOSPH6, MPP2, MPZ, MRM1, MROH5, MRPL15, MRPL23, MRTFB, MSRA, MTIF3, MTSS1, MUC2, MUC20, MUC3A, MUC5AC, MUC5B, MUC6, MVK, MXRA8, MYBPC3, MYEOV, MYH9, MYO18B, MYO7A, MYT1L, N4BP1, NAA11, NATD1, NBPF15, NBPF8, NCALD, NCAN, NCAPG2, NCK2, NCKAP5, NCR1, NDE1, NDRG1, NDUFV2, NEDD9, NELFCD, NEXN, NFIX, NGEF, NIBAN1, NID1, NINL, NIPSNAP3B, NKX1-1, NLRC3, NMNAT1, NMRK2, NOC4L, NOD2, NOL4L, NOS1, NOS3, NPS, NPTX1, NPY4R, NRARP, NRP1, NSG2, NSMCE3, NSUN6, NUB1, NWD1, NXNL2, OAZ2, OGDHL, OLFM1, OLFML3, ONECUT3, OPCML, OPN4, OPTC, OR11H12, OR4C46, OSBPL2, PALD1, PALLD, PARVG, PCBP3, PCIF1, PCNT, PCP4, PDCD1, PDE10A, PDE2A, PDE9A, PDGFA, PDXDC1, PEPD, PFKFB3, PFKP, PHACTR3, PHLDB1, PHYKPL, PIAS4, PIEZO2, PIM1, PIRT, PIWIL1, PKN2, PKP1, PLAUR, PLEKHA2, PLG, PLLP, PLXNA2, PLXNA4, PMEPA1, PNPLA1, PODXL, POTEA, PPARGC1A, PPIF, PPP1R14A, PPP2R2C, PPP5C, PPP6R2, PRAP1, PRCD, PRDM1, PRDM8, PRDX1, PRICKLE2, PRIMA1, PRKAG2, PRLH, PRLHR, PRR23E, PSAP, PSAT1, PSD2, PSIP1, PSMB1, PSMC2, PSPC1, PTCH1, PTGIS, PTPN1, PTPN20, PTPRS, PUM2, PWWP2B, PXDC1, PXDN, RAB11FIP2, RAB1A, RAB28, RAB37, RABGEF1, RALB, RALGAPB, RALGDS, RAMP1, RANBP6, RAP2A, RASA3, RASGEF1B, RASGRF1, RAX2, RBFOX1, RCOR1, REELD1, REPIN1, RFK, RFPL3, RFX2, RGCC, RGMA, RGS3, RGS7, RGS9, RHOU, RHPN1, RILPL1, RIMBP2, RIOX2, RNF212B, RNF213, RNF216, RNF4, RNFT2, ROCK1, ROR2, RPH3A, RPL38, RPS6KA2, RPTOR, RTP5, RUFY4, RUMY4, RUNX2, RXRA, RYBP, S1PR3, SALL1, SALL3, SBK3, SCGB3A1, SCML4, SCRG1, SDC1, SDK1, SDR9C7, SDS, SEC11A, SECISBP2, SELENON, SEMA4D, SENP5, SERPINA12, SERPINA5, SEZ6L, SFMBT2, SFSWAP, SH2B3, SH2D4B, SH3BGR, SH3BP4, SH3PXD2A, SH3TC1, SHISA6, SHISA7, SHISAL1, SHISAL2A, SIN3A, SIPA1L1, SIRT4, SIRT5, SLC13A4, SLC13A5, SLC15A4, SLC16A5, SLC17A9, SLC22A12, SLC22A7, SLC28A3, SLC2A10, SLC2A5, SLC35F3, SLC35H1, SLC45A1, SLC46A2, SLC4A3, SLC4A5, SLC6A3, SLC7A10, SLC9A1, SLC9A3, SLURP1, SMIM17, SMIM24, SMOC2, SNN, SNORC, SNRNP40, SNTG1, SNX16, SOD2, SORBS2, SOWAHC, SOX1, SOX9, SPAAR, SPAG9, SPATA3, SPATC1, SPI1, SPIN4, SPPL2B, SPRING1, SPRY3, SRC, SRL, SSTR5, SSX2IP, ST18, STAG1, STAP2, STK10, STK25, STX3, SULF1, SULF2, SULT2B1, SUZ12, SVIL, SYK, SYNJ2, SYNPO, SYT2, SYT6, SYT8, TAC4, TACC1, TAFA1, TAFA5, TAOK1, TARS1, TAS1R2, TAS2R40, TBC1D16, TBC1D2, TBC1D3E, TBCEL, TBL2, TBX3, TCERG1L, TCF20, TCP10L, TCP11, TCTN1, TCTN2, TECRL, TECTA, TENT4B, TENT5C, TEX29, TEX51, TFCP2L1, TFF3, TG, THBS2, TIAM1, TIFAB, TIMM22, TINCR, TIPE1, TLR10, TMC6, TMEM119, TMEM130, TMEM132B, TMEM132D, TMEM170B, TMEM177, TMEM179, TMEM242, TMEM255B, TMEM270, TMEM41A, TMEM72, TMEM74B, TMOD3, TMPRSS6, TMPRSS9, TMSB10, TNFRSF19, TNFSF9, TP53I11, TPCN2, TPM4, TPO, TPTE, TRABD2A, TRAF3IP3, TRAPPC10, TRIM2, TRIM32, TRIM33, TRIM48, TRIM49B, TRIML1, TRMU, TRPM2, TRPM5, TRPV4, TRPV6, TSEN15, TSHZ3, TTLL1, TTLL2, TUBGCP3, TWIST2, TXNDC2, TXNL1, TXNRD2, UBALD2, UBASH3A, UBE2K, UBE2QL1, UBE2V2, UBIAD1, UCN3, UNC13A, UNC5A, UPK3A, URI1, USP35, USP42, USP43, UTP4, UTS2, VAC14, VEGFA, VIPR2, VKORC1L1, VPS35L, VWC2, WASF2, WDFY4, WDR45B, WDR5, WFDC1, WNK2, WNT7B, WSCD2, XBP1, XPNPEP1, XRCC5, ZAR1L, ZBTB40, ZC3H6, ZDHHC11, ZFR, ZGPAT, ZIC3, ZMAT4, ZNF12, ZNF250, ZNF32, ZNF385B, ZNF423, ZNF436, ZNF469, ZNF536, ZNF557, ZNF579, ZNF596, ZNF716, ZNF92, ZNRF4, ZP4, ZXDA
Column: 41467_2019_9970_MOESM11_ESM.xls-intersect_CFMS_H3K4me1_d0_annot-Gene_Name
Caption: associated with H3K4me1 in monocytes and H3K4me3 in macrophages (Fig. 7a and Supplementary Data **8**)  Supplementary Data 8

Genes (459): ABCA13, ABCG1, ACKR3, ACP3, ACSL3, ACTL6B, ACTL7B, ACTN1, ACTR3B, ADAM12, ADAMTS12, ADAR, ADCY3, ADCYAP1R1, ADGRL1, ADIG, AGAP1, AGPAT3, AJAP1, ALDH1A3, ALDH3B2, ALG10, ALG10B, AMN, ANKRD30BL, ANO2, ARHGEF1, ARHGEF16, ARHGEF4, ARL4C, ARNT2, ASB1, ASB6, ASF1A, ASGR1, ASPHD2, ATP12A, B4GALNT4, BATF3, BCL2, BCO1, BIN1, BMERB1, BPIFB6, BUB3, C10orf120, C14orf180, C1QB, C2CD2, C3orf22, C7orf33, CACHD1, CACNA2D3, CACNG1, CALB2, CAMK2A, CAMSAP1, CAMTA1, CASQ1, CASZ1, CCL17, CCN4, CCND3, CCT8L2, CD300A, CD82, CDC16, CDH22, CDH4, CDH5, CDHR1, CEACAM20, CEBPD, CEP170B, CEP192, CFAP184, CHD5, CHRFAM7A, CHSY1, CKS2, CLDN14, CLDN23, CMKLR1, CNGB1, COBL, COL22A1, COL27A1, COMP, COPS8, CPAMD8, CPN2, CPNE2, CPXM2, CPZ, CRB2, CRYAA, CRYL1, CSMD1, CST3, CTNND2, CTTN, CWH43, DAB2IP, DCLK1, DCTD, DEFB115, DENND2B, DFFB, DICER1, DIRAS2, DLGAP1, DMRTB1, DNAJB6, DOCK10, DPEP1, DPH2, DPH7, DRAXIN, DRD1, DSCAM, DSCAML1, DYSF, EDN2, EEF1A2, EIF3D, ELAVL3, ELFN1, ELK3, EMB, ERG, ETV4, EVC2, FADD, FAM149A, FAM204A, FAM3B, FAM53A, FAT2, FBN3, FBRSL1, FBXO7, FCMR, FCN1, FGD3, FGF3, FOXI2, FSTL4, FZD10, FZD2, GABBR2, GALNT16, GALNT18, GALNTL5, GAPVD1, GAS6, GCNT2, GDF6, GFRA2, GGTLC1, GGTLC2, GLRX3, GOLM1, GPA33, GPAT2, GPRIN1, GPRIN2, GREM2, GRIN2A, GRK7, GRM4, GSE1, GSG1L, GSTT2B, GYPC, H1-10, HAPLN3, HIVEP3, HNF1A, HS6ST1, HSH2D, IFITM10, IGLL1, IL12RB1, IL12RB2, IL22RA2, IL27, IL31RA, INPP5A, INSIG1, IQGAP2, IRF4, IRX1, ITGB1BP1, KANK4, KAZN, KCNF1, KCNH2, KCNIP1, KCNIP3, KCNJ12, KCNJ18, KCNJ6, KCNK9, KCNMA1, KCNQ3, KCNT1, KIF23, KISS1, KLHL38, LBHD2, LDLRAD3, LDLRAP1, LIG4, LOC102724652, LOC124900286, LOXHD1, LRRC18, LRRC27, LY6D, MAG, MAGEL2, MAMDC2, MAP3K4, MBP, MCFD2, MCM5, MEGF6, MINAR1, MINDY4, MLPH, MMP24, MPHOSPH6, MRM1, MSRA, MTSS1, MUC3A, MUC5AC, MXRA8, N4BP1, NCAPG2, NCK2, NDRG1, NEDD9, NID1, NINL, NIPSNAP3B, NKX1-1, NLRC3, NOC4L, NOD2, NOS1, NPS, NPY4R, NSG2, NSMCE3, NSUN6, NUB1, NWD1, NXNL2, OGDHL, OLFM1, OLFML3, ONECUT3, OPCML, OPTC, OR11H12, OR4C46, PALD1, PALLD, PARVG, PCBP3, PCNT, PCP4, PDCD1, PDE10A, PDE2A, PDE9A, PDGFA, PEPD, PFKFB3, PFKP, PHACTR3, PIAS4, PIEZO2, PKN2, PKP1, PLEKHA2, PLG, PLXNA2, PLXNA4, PMEPA1, POTEA, PPP2R2C, PPP5C, PPP6R2, PRCD, PRDM1, PRICKLE2, PRIMA1, PRLH, PRR23E, PSAT1, PSMB1, PSMC2, PTCH1, PTGIS, PTPN20, PTPRS, PWWP2B, PXDC1, PXDN, RAB11FIP2, RAB37, RAP2A, RASA3, RASGRF1, RBFOX1, REELD1, REPIN1, RFK, RGS3, RGS9, RHOU, RIOX2, ROCK1, ROR2, RPTOR, RTP5, RUFY4, RXRA, RYBP, SAA4, SALL1, SALL3, SBK3, SCRG1, SDC1, SDK1, SDR9C7, SDS, SELENON, SEMA4D, SENP5, SEPTIN9, SERPINA12, SERPINA5, SFMBT2, SFSWAP, SH3BGR, SH3BP4, SH3PXD2A, SH3TC1, SHISA6, SHISA7, SHISAL1, SLC13A4, SLC22A12, SLC22A7, SLC28A3, SLC2A5, SLC45A1, SLC4A3, SLC6A3, SLC9A1, SLC9A3, SMIM24, SMOC2, SNORC, SOX1, SOX9, SPATC1, SPI1, SPIN4, SPPL2B, SPRY3, SRC, SRL, SSTR5, SSX2IP, ST18, STAP2, STK25, SULF2, SULT2B1, SVIL, SYK, SYNJ2, SYT2, SYT8, TACC1, TAFA5, TARS1, TAS2R40, TBC1D2, TBCEL, TBL2, TCERG1L, TCP11, TECRL, TEX29, TFCP2L1, TFF3, THBS2, TIAM1, TINCR, TIPE1, TMC6, TMEM119, TMEM132B, TMEM170B, TMEM177, TMEM179, TMEM255B, TMEM270, TMEM72, TNFRSF19, TPM4, TPO, TPTE, TRAPPC10, TRIM32, TRIM49B, TRIML1, TRMU, TRPV4, TSHZ3, TTLL1, TXNL1, UBASH3A, UBE2QL1, UBE2V2, UBIAD1, UCN3, UNC5A, UPK3A, UTS2, VAC14, VIPR2, VWC2, WDR5, WFDC1, WNK2, WSCD2, XRCC5, ZAR1L, ZBTB40, ZDHHC11, ZNF32, ZNF385B, ZNF423, ZNF436, ZNF469, ZNF536, ZNF557, ZNF579, ZNF716, ZNF92, ZNRF4, ZXDA
Column: 41467_2019_9970_MOESM8_ESM.xls-intersect_CFMS_EGRI_H3K4me1_d0-Nearest_Ensembl
Caption: donor monocyte samples with an anti-EGR1 antibody. Broad peak calling using MACS2 algorithm identified 3**5**  Supplementary Data 5

Genes (461): ABCA13, ABCG1, ACKR3, ACP3, ACSL3, ACTL6B, ACTL7B, ACTN1, ACTR3B, ADAM12, ADAMTS12, ADAR, ADCY3, ADCYAP1R1, ADGRL1, ADIG, AGAP1, AGPAT3, AJAP1, ALDH1A3, ALDH3B2, ALG10, ALG10B, AMN, ANKRD30BL, ANO2, ARHGEF16, ARHGEF4, ARL4C, ARNT2, ASB1, ASB6, ASF1A, ASGR1, ASPHD2, ATP12A, B4GALNT4, BAGE, BATF3, BCL2, BCO1, BIN1, BMERB1, BPIFB6, BUB3, C10orf120, C14orf180, C16orf82, C1QB, C2CD2, C3orf22, C7orf33, CACHD1, CACNA2D3, CACNG1, CALB2, CAMK2A, CAMSAP1, CAMTA1, CASQ1, CASZ1, CCL17, CCN4, CCND3, CCT8L2, CD300A, CD82, CDC16, CDH22, CDH4, CDH5, CDHR1, CEACAM20, CEBPD, CEP170B, CEP192, CFAP184, CHD5, CHRFAM7A, CHSY1, CKS2, CLDN14, CLDN23, CMKLR1, CNGB1, COBL, COL22A1, COL27A1, COMP, COPS8, CPAMD8, CPN2, CPNE2, CPXM2, CPZ, CRB2, CRYAA, CRYL1, CSMD1, CST3, CTNND2, CTTN, CWH43, DAB2IP, DCLK1, DCTD, DEFB115, DENND2B, DFFB, DICER1, DIRAS2, DLGAP1, DMRTB1, DNAJB6, DOCK10, DPEP1, DPH2, DPH7, DRAXIN, DRD1, DSCAM, DSCAML1, DYSF, EDN2, EEF1A2, EIF3D, ELAVL3, ELFN1, ELK3, EMB, ERG, ETV4, EVC2, FADD, FAM149A, FAM204A, FAM3B, FAM53A, FAT2, FBN3, FBRSL1, FBXO7, FCMR, FCN1, FGD3, FGF3, FOXI2, FSTL4, FZD10, FZD2, GABBR2, GALNT16, GALNT18, GALNTL5, GAPVD1, GAS6, GCNT2, GDF6, GFRA2, GGTLC1, GGTLC2, GLRX3, GOLM1, GPA33, GPAT2, GPRIN1, GPRIN2, GREM2, GRIN2A, GRK7, GRM4, GSE1, GSG1L, GSTT2B, GYPC, H1-10, HAPLN3, HIVEP3, HNF1A, HS6ST1, HSH2D, IFITM10, IGLL1, IL12RB1, IL12RB2, IL22RA2, IL27, IL31RA, INPP5A, INSIG1, IQGAP2, IRF4, IRX1, ITGB1BP1, KANK4, KAZN, KCNF1, KCNH2, KCNIP1, KCNIP3, KCNJ12, KCNJ18, KCNJ6, KCNK9, KCNMA1, KCNQ3, KCNT1, KIF23, KISS1, KLHL38, LBHD2, LDLRAD3, LDLRAP1, LIG4, LOC102724652, LOC728392, LOXHD1, LRRC18, LRRC27, LY6D, MAG, MAGEL2, MAMDC2, MAP3K4, MBP, MCFD2, MCM5, MEGF6, MINAR1, MINDY4, MLPH, MMP24, MPHOSPH6, MRM1, MSRA, MTSS1, MUC3A, MUC5AC, MXRA8, N4BP1, NCAPG2, NCK2, NDRG1, NEDD9, NID1, NINL, NIPSNAP3B, NKX1-1, NLRC3, NOC4L, NOD2, NOS1, NPS, NPY4R, NSG2, NSMCE3, NSUN6, NUB1, NWD1, NXNL2, OGDHL, OLFM1, OLFML3, ONECUT3, OPCML, OPTC, OR11H12, OR4C46, PALD1, PALLD, PARVG, PCBP3, PCNT, PCP4, PDCD1, PDE10A, PDE2A, PDE9A, PDGFA, PEPD, PFKFB3, PFKP, PHACTR3, PIAS4, PIEZO2, PKN2, PKP1, PLEKHA2, PLG, PLXNA2, PLXNA4, PMEPA1, POTEA, PPP2R2C, PPP5C, PPP6R2, PRCD, PRDM1, PRICKLE2, PRIMA1, PRLH, PRR23E, PSAT1, PSMB1, PSMC2, PTCH1, PTGIS, PTPN20, PTPRS, PWWP2B, PXDC1, PXDN, RAB11FIP2, RAB37, RAP2A, RASA3, RASGRF1, RBFOX1, REELD1, REPIN1, RFK, RGS3, RGS9, RHOU, RIOX2, ROCK1, ROR2, RPTOR, RTP5, RUFY4, RXRA, RYBP, S1PR3, SAA4, SALL1, SALL3, SBK3, SCRG1, SDC1, SDK1, SDR9C7, SDS, SELENON, SEMA4D, SENP5, SERPINA12, SERPINA5, SFMBT2, SFSWAP, SH3BGR, SH3BP4, SH3PXD2A, SH3TC1, SHISA6, SHISA7, SHISAL1, SLC13A4, SLC22A12, SLC22A7, SLC28A3, SLC2A5, SLC45A1, SLC4A3, SLC6A3, SLC9A1, SLC9A3, SMIM24, SMOC2, SNORC, SOD2, SOX1, SOX9, SPATC1, SPI1, SPIN4, SPPL2B, SPRY3, SRC, SRL, SSTR5, SSX2IP, ST18, STAP2, STK25, SULF2, SULT2B1, SVIL, SYK, SYNJ2, SYT2, SYT8, TACC1, TAFA5, TARS1, TAS2R40, TBC1D2, TBCEL, TBL2, TCERG1L, TCP11, TECRL, TEX29, TFCP2L1, TFF3, THBS2, TIAM1, TINCR, TIPE1, TMC6, TMEM119, TMEM132B, TMEM170B, TMEM177, TMEM179, TMEM255B, TMEM270, TMEM72, TNFRSF19, TPM4, TPO, TPTE, TRAPPC10, TRIM32, TRIM49B, TRIML1, TRMU, TRPV4, TSHZ3, TTLL1, TXNL1, UBASH3A, UBE2QL1, UBE2V2, UBIAD1, UCN3, UNC5A, UPK3A, UTS2, VAC14, VIPR2, VWC2, WDR5, WFDC1, WNK2, WSCD2, XRCC5, ZAR1L, ZBTB40, ZDHHC11, ZNF32, ZNF385B, ZNF423, ZNF436, ZNF469, ZNF536, ZNF557, ZNF579, ZNF716, ZNF92, ZNRF4, ZXDA
Column: 41467_2019_9970_MOESM8_ESM.xls-intersect_CFMS_EGRI_H3K4me1_d0-Gene_Name
Caption: donor monocyte samples with an anti-EGR1 antibody. Broad peak calling using MACS2 algorithm identified 3**5**  Supplementary Data 5

Paper: PMC6486619 (part 2 of 8)
